Paper: PMC12065335
Source: Rummagene, which extracts columns of genes from supplementary tables. Genes are given as human symbols even where the study used another organism, and not in the table's order.

Column: 12864_2025_11656_MOESM1_ESM.xlsx-Additional_Table_1-Unnamed_1
Genes (1331): A4GALT, ABCF2, ABCG1, ACACA, ACAP3, ACE, ACO2, ACOT11, ACOXL, ACSL5, ACSS1, ACTC1, ACTL8, ACTRT3, ACVR2B, ACYP1, ADAM11, ADAMTS10, ADAMTS13, ADAMTS2, ADARB2, ADCYAP1R1, ADD1, ADD2, ADGRB1, ADIPOR2, ADRA2B, AFMID, AGAP1, AGAP2, AGPAT3, AHRR, AKT2, ALDH4A1, ALG6, ALKBH5, ALKBH6, ALOX12B, ALOXE3, ANK1, ANKFY1, ANKRD10, ANKRD23, ANKRD39, ANKRD40, ANKRD52, ANO7, ANOS1, AOPEP, AP2S1, APBA2, APC2, APCDD1L, APEH, APEX1, APOBEC3C, APOBEC3F, APPBP2, AQP10, AQP2, ARF6, ARFRP1, ARHGAP1, ARHGAP17, ARHGAP32, ARHGAP35, ARHGAP39, ARHGAP8, ARHGEF16, ARHGEF4, ARK2C, ARPC2, ARPC5L, ARSB, ARSI, ASB6, ASCL2, ASIC1, ASPHD2, ASPNAT, ATCAY, ATG7, ATG9B, ATN1, ATP10B, ATP12A, ATP13A2, ATP1B2, ATP2A3, ATP2B2, ATP2B4, ATP6V0E2, ATP6V1B2, ATP6V1C2, ATP6V1G3, ATP8B2, ATXN1, ATXN7L3, AUTS2, AVPR2, AXIN1, B3GAT1, B3GNT6, B4GALNT1, B4GALNT3, B4GALT2, BABAM2, BAIAP3, BAK1, BBS1, BCAS3, BCAS4, BCL2L11, BCL2L12, BCL7A, BCL9L, BDKRB2, BDNF, BEAN1, BEST4, BGN, BLK, BMPR1A, BORCS6, BPIFA2, BRI3BP, BRIP1, BRSK2, BRWD1, BSN, BTBD2, BTD, C11orf86, C14orf132, C14orf93, C17orf107, C17orf58, C19orf47, C1QL2, C1orf115, C1orf21, C2, C22orf39, C3, C3orf80, C8orf82, CABP7, CACFD1, CACNA1A, CACNA2D2, CACNB1, CACUL1, CALCOCO1, CALM3, CAMK1D, CAPN2, CARM1, CARS1, CASTOR2, CATSPERQ, CBX2, CBX6, CBX7, CBX8, CCDC149, CCDC69, CCDC71, CCDC74A, CCDC93, CCL17, CCL24, CCM2L, CCNI2, CCR7, CD164L2, CD248, CD34, CD40, CD5, CD72, CD79B, CD82, CD99L2, CDC25B, CDC34, CDC42EP1, CDC42EP2, CDC7, CDH7, CDO1, CDS1, CDX2, CDYL2, CECR2, CELF3, CELSR2, CEP164, CEP170B, CEP43, CEP72, CERS1, CFAP298, CFAP61, CFDP1, CHDH, CHEK1, CHLSN, CHMP7, CHST11, CHST13, CIRBP, CISD3, CIT, CLCN2, CLCN6, CLDN15, CLDN19, CLEC11A, CLIC5, CLIC6, CLMN, CLN6, CMIP, CNIH1, CNIH2, CNNM2, CNOT11, CNOT12, CNP, CNTF, CNTFR, CNTN2, CNTNAP1, COG3, COL11A2, COL5A1, COL6A2, COPS7A, COPS8, CORO2A, CORO6, CORO7-PAM16, COXFA4L2, CPLX2, CPNE9, CPSF7, CREB3L3, CREB5, CREBZF, CRIP2, CRISPLD2, CRKL, CRTAP, CSK, CST9, CTBP2, CTDP1, CTDSPL, CTIF, CTNND1, CTSB, CTSD, CTTN, CTU1, CTXN1, CUEDC1, CUL1, CX3CR1, CYB561, CYP26B1, CYP2B6, CYP2W1, CYP7B1, CYREN, CYSTM1, DAB2IP, DAG1, DAPK1, DCAF15, DCAF7, DCTN3, DDR1, DDX11, DDX24, DENND5B, DGKH, DHH, DHRS12, DIRAS1, DIS3, DLGAP2, DLGAP3, DLGAP4, DLX1, DLX3, DMBX1, DMRTA2, DNAAF9, DNAH17, DNAJB1, DNAJB13, DNAJC27, DNAJC5, DNAJC5G, DNAL4, DNLZ, DNM2, DOCK3, DOT1L, DPF1, DPP9, DRC4, DRD2, DRD4, DRG2, DRGX, DRICH1, DTX4, DUSP7, DYM, DYNLL2, DYNLT5, DYRK1A, DYRK1B, EBF4, EDC3, EDDM3B, EFCAB11, EFHD1, EFNA2, EGR3, EHD3, EIF4EBP1, ELL, ELMO2, EMC1, EMC10, EMID1, EMILIN3, EMX1, EN1, ENGASE, ENTPD6, EPC1, EPM2A, EPN1, ERC1, ERG28, ERGIC1, ESPN, ESPNL, ESS2, EVI5, EVX1, EVX2, EXOSC7, EXTL3, F8, FA2H, FAAH, FADS2, FAM124A, FAM131B, FAM131C, FAM163A, FAM163B, FAM168B, FAM174C, FAM20B, FAM222B, FAM234A, FAM53B, FAM76A, FAM78A, FASTK, FBLN7, FBRS, FBXL12, FBXL16, FBXL18, FBXL20, FBXO21, FECH, FEM1A, FFAR3, FHIP1A, FIBCD1, FITM2, FKBP10, FKBP15, FKBP5, FLOT2, FLVCR2, FLYWCH1, FLYWCH2, FMNL3, FOSB, FOSL2, FOXC2, FOXD1, FOXI2, FOXJ1, FOXL2, FOXM1, FOXN4, FOXO3, FOXP1, FOXP4, FOXRED1, FRMD4B, FRMPD3, FTO, FUNDC2, FURIN, FXN, FXYD6, FYCO1, FZD7, GAA, GABBR1, GALNS, GAN, GATA2, GATC, GBX1, GDPD5, GFRA2, GGA1, GGA2, GHDC, GLG1, GLI2, GLIS3, GLP1R, GLP2R, GMEB2, GMPPB, GNA13, GNAI2, GPAM, GPKOW, GPR132, GPR153, GPR26, GPR42, GPR88, GPRC5A, GPS1, GPSM2, GPT2, GRAMD2B, GRHPR, GRIN1, GRIN2D, GRK3, GRM1, GRM4, GRWD1, GSC2, GSDMC, GSK3B, GTF3C1, GTPBP1, GUCD1, GXYLT1, GYS1, H1-10, H1-2, H2BC17, H2BC5, H3C14, H3C6, HAND1, HAPLN2, HAPLN4, HARS1, HCFC1, HCLS1, HCN4, HDAC11, HDAC4, HDLBP, HELLS, HEMK1, HERC3, HES6, HGSNAT, HHIPL1, HIC2, HID1, HIF1A, HIF3A, HIPK2, HIVEP3, HK1, HMGA1, HMX1, HOMER3, HOPX, HOXA6, HOXA9, HOXB9, HOXC11, HOXD11, HOXD12, HPS5, HPSE2, HR, HS1BP3, HS6ST1, HSD3B1, HSD3B2, HSPA4, HSPBP1, HSPG2, HTR6, HUNK, HYOU1, ICOSLG, IDS, IFITM10, IFNAR1, IFNLR1, IFT22, IGDCC3, IGF2, IGF2BP2, IGF2R, IGFBP3, IGFN1, IKBKB, IKBKE, IL20RB, IL22RA1, IMP3, IMPG2, INCA1, INF2, ING5, INHBB, INSRR, IQSEC1, IQSEC3, IRGQ, ISLR2, ISM2, ITGAL, ITM2C, ITPKC, JADE2, JAG1, JAK3, JAKMIP2, JMY, JPH3, KANK2, KAT6A, KCNA1, KCNB1, KCNC3, KCND2, KCNH8, KCNJ1, KCNJ10, KCNJ12, KCNK10, KCNK12, KCNK13, KCNK6, KCNMB3, KCNN3, KCTD15, KCTD5, KDELR2, KDF1, KDM5B, KDM6B, KIAA1549L, KIAA1671, KIAA1755, KIF17, KIF1A, KIF21B, KIF26B, KIF6, KIRREL1, KLF15, KLF2, KLHDC3, KLHL30, KLHL36, KLK5, KLK9, KMT2D, KRABD3, KRT14, KRT16, KRT3, KRT32, KRT6B, KSR1, KY, L1CAM, LAMTOR1, LARP4B, LBX1, LCAT, LCN12, LDOC1, LEF1, LEMD2, LENG8, LFNG, LGALS8, LGI4, LHPP, LHX4, LIG3, LIMD1, LIMK1, LIMK2, LIMS2, LINGO1, LLGL2, LMF1, LMNTD2, LMO1, LMTK2, LONRF3, LOX, LOXL1, LPCAT3, LRCH4, LRP10, LRP3, LRRC4, LRRC52, LRRC55, LRRC75A, LTF, LYRM4, MACROH2A1, MADD, MAFA, MAFG, MAFK, MAN1B1, MAP1A, MAP2K2, MAP2K6, MAP3K9, MAP4, MAPK1, MAPK12, MAPKAPK2, MAPRE3, MAPT, MAST3, MAX, MBNL3, MCAT, MCC, MCM2, MCM5, MCRS1, MDGA1, MED19, MED29, MEIG1, MELTF, METTL16, METTL22, MEX3B, MFRP, MFSD2B, MGAT3, MGLL, MIB2, MIGA2, MLEC, MLLT1, MLLT6, MLX, MLXIP, MMP17, MMP25, MOCS1, MOCS2, MOV10, MPIG6B, MPP1, MPRIP, MPZL1, MRGPRF, MRM1, MROH6, MRPL3, MRPS18B, MRTO4, MSANTD1, MSC, MTHFR, MTMR2, MTR, MTUS2, MXD4, MXRA5, MYH10, MYH9, MYLK, MYLK2, MYO16, MYO18A, MYO1C, MYO1D, MYO3B, MZB1, N4BP1, NAB2, NACC2, NADSYN1, NAGPA, NALF1, NAT10, NATD1, NAV3, NCKIPSD, NCOR1, NDEL1, NDOR1, NDRG1, NDUFA11, NDUFAF2, NDUFS7, NEBL, NECAB2, NECTIN1, NES, NEUROD2, NF2, NFAM1, NFASC, NFATC2, NFATC4, NFIB, NFIC, NFIX, NGEF, NGFR, NIBAN1, NICN1, NKTR, NLGN2, NLRP1, NOC2L, NOL4L, NOS1, NOTCH2, NOX5, NPAS1, NPBWR1, NPEPL1, NPTXR, NR1H3, NR5A1, NRG2, NRN1, NRN1L, NSMCE1, NT5DC1, NT5M, NTSR1, NUCKS1, NUDT3, NUDT8, NUMB, NUP188, NUP62, NXPH3, NXPH4, NYNRIN, OGFOD1, OLIG3, OMP, ONECUT1, OPA3, ORM1, ORMDL3, OSBP2, OSCAR, OTP, OTUD7B, OTULIN, OTX1, PABIR1, PABPC1L2A, PABPC1L2B, PABPN1, PACS2, PAGR1, PAK4, PALLD, PAM16, PAMR1, PAPOLG, PARP10, PARVG, PAX2, PAX5, PAX8, PCARE, PCDHB16, PCIF1, PCNX2, PCTP, PCYT1B, PDE6B, PDE6G, PDGFA, PDGFC, PDHX, PDIA3, PDLIM4, PDXK, PDXP, PEG10, PELI3, PFKL, PGBD5, PGGHG, PHB2, PHETA1, PHF19, PHF21B, PHOX2B, PIGM, PIGP, PIGQ, PIGR, PIGT, PIK3CD, PIK3IP1, PIK3R2, PIK3R5, PIK3R6, PIP4K2B, PIP5K1A, PIP5K1C, PIRT, PITPNM2, PITPNM3, PITX2, PKLR, PKMYT1, PKNOX1, PKNOX2, PLA2G4D, PLBD2, PLCG1, PLCG2, PLD4, PLEKHA1, PLEKHA4, PLEKHA8, PLEKHM1, PLEKHO1, PLXNA2, PNMT, POFUT3, POLR1E, POLR2J2, POM121C, POMT2, POP4, PORCN, POT1, POU2F1, POU2F2, POU6F1, PPARA, PPARD, PPCDC, PPFIA3, PPL, PPM1L, PPP1R3D, PPP1R9B, PPP3R1, PPP6C, PPP6R2, PPTC7, PRCD, PRDM12, PRKAR1A, PRKAR1B, PRKCA, PRKCG, PROM2, PRP4K, PRPF40B, PRR12, PRR23C, PRRC2B, PRRT4, PRSS27, PRX, PRXL2B, PSAPL1, PSD3, PSD4, PTGR3, PTPA, PTPN11, PTPRF, PTPRN2, PXDN, PXN, PYCARD, PYGB, QSOX2, R3HCC1, RAB11FIP4, RAB22A, RAB35, RAB36, RAB44, RAB5C, RAB7A, RABGAP1, RABIF, RADIL, RALGPS1, RAMP1, RANBP10, RANGAP1, RAP2B, RAPGEF1, RASGRF1, RASSF4, RASSF5, RAX, RBFOX2, RBFOX3, RBM33, RBMS2, RBP1, RBPJL, RCOR1, RCVRN, RECQL5, REEP2, RELA, RELT, REPIN1, RERE, RESF1, RETREG2, REXO1, REXO4, RGMA, RGP1, RGS9BP, RHEB, RIMBP2, RIMS3, RITA1, RNF114, RNF122, RNF144A, RNF166, RNF215, RNF217, RNF220, RNF222, RNF4, RNF40, ROMO1, RPH3A, RPRD1B, RPS6KA2, RPS6KA4, RREB1, RTL8A, RTL8B, RTL8C, RTN4R, RTN4RL2, RUNX2, RXRA, S1PR1, SACK1E, SACK1F, SAP30BP, SBK1, SCAMP5, SCN2B, SCN4A, SCN4B, SCN5A, SCNN1G, SCO1, SCRT1, SCRT2, SCUBE1, SCYL3, SDC3, SDHAF2, SDK1, SEC14L1, SEC14L2, SEC22C, SEC61A2, SELENOM, SELENON, SEMA3G, SEMA6C, SEPTIN3, SEPTIN4, SEPTIN8, SERINC2, SERPINB7, SETD3, SEZ6, SF3A1, SGCD, SGSM1, SH2D4A, SH3BGRL2, SH3BP1, SH3RF2, SHB, SIK3, SIN3B, SIRPA, SIVA1, SKA3, SKAP1, SKOR1, SLC12A4, SLC16A13, SLC16A6, SLC22A12, SLC22A23, SLC24A3, SLC25A29, SLC25A42, SLC25A45, SLC2A4, SLC30A4, SLC35C1, SLC38A12, SLC39A7, SLC41A1, SLC43A2, SLC43A3, SLC44A4, SLC45A3, SLC45A4, SLC4A8, SLC52A3, SLC6A17, SLC6A3, SLC6A6, SLC6A9, SLC75A1, SLC7A5, SLC8A2, SLC9A8, SLIT3, SMAD7, SMARCD1, SMURF1, SNAP29, SND1, SNN, SNPH, SOCS3, SOCS4, SOD3, SORCS2, SORD, SORL1, SOST, SOX10, SOX12, SOX13, SOX3, SP2, SPATA2, SPRING1, SPTBN1, SPTBN2, SPTBN4, SRCIN1, SRP68, SRPRA, SSH1, ST14, ST3GAL1, ST6GAL1, ST8SIA2, ST8SIA6, STAMBP, STIMATE, STK25, STK35, STK38, STK40, STOML1, STOX2, STRN4, STUM, STX1A, STX3, SUDS3, SUFU, SUGT1, SUMO1, SUPT16H, SUPT6H, SV2A, SV2B, SV2C, SYNGR1, SYNGR4, SYT7, SYT8, SZRD1, TAB3, TAGLN, TANC2, TBC1D14, TBC1D16, TBC1D22B, TBC1D24, TBC1D2B, TBCD, TBL3, TBX2, TCP11, TCTA, TDG, TEAD1, TEAD3, TECPR2, TENM4, TENT5A, TFAP2B, TGFBR3L, TH, THRA, TIGD5, TIMM22, TIMM8A, TLL2, TMCC1, TMCC2, TMED8, TMEM117, TMEM120B, TMEM121B, TMEM132D, TMEM132E, TMEM135, TMEM138, TMEM151B, TMEM164, TMEM176A, TMEM184A, TMEM184B, TMEM185B, TMEM222, TMEM43, TMEM63C, TMEM91, TMEM94, TMPRSS2, TMUB1, TNFAIP2, TNFRSF11A, TNIP3, TNK2, TNNI1, TNR, TNRC6C, TNS1, TNS3, TOM1L2, TOMM40, TP53I11, TPGS2, TPI1, TPP1, TPPP, TRAF1, TRAM2, TRAPPC14, TRAPPC6A, TREML1, TRIB2, TRIM29, TRIM44, TRIM46, TRIM9, TRIML1, TRNP1, TRPC4AP, TSPAN14, TSPAN33, TSPAN9, TSPYL2, TSPYL5, TTBK1, TTBK2, TTC1, TTC7B, TTLL12, TTYH3, TUB, TUBG1, TULP4, TXLNA, TXN2, TXNRD2, TYW3, UAP1L1, UBALD1, UBAP1, UBE2F, UBE2G2, UBE2H, UBE2L3, UBE2O, UBE2QL1, UBE4A, UBTD1, UCK1, UCK2, UNC13D, UNC5B, UNK, UQCR11, USH1G, USP6, UTP25, VAMP1, VAPA, VARS2, VAT1, VCF1, VGLL4, VHL, VIPAS39, VIPR1, VPS13D, VPS26C, VPS37D, VPS4A, VSIR, VWA1, VWCE, WASF2, WDFY2, WDFY3, WDFY4, WDR1, WDR45B, WDR7, WDR91, WFS1, WHRN, WNK2, WNT5A, WNT8B, XK, XKRX, XPO4, XRCC6, XYLT1, YPEL3, ZBED3, ZBTB20, ZBTB37, ZBTB45, ZBTB5, ZBTB7A, ZC2HC1C, ZC3H12C, ZC3H14, ZC3H18, ZC3H3, ZDHHC18, ZDHHC3, ZDHHC7, ZDHHC8, ZEB2, ZER1, ZFAND3, ZFHX2, ZFP36, ZFP36L1, ZFP36L2, ZFP91, ZFPM1, ZFYVE1, ZFYVE28, ZHX3, ZIC5, ZKSCAN1, ZNF180, ZNF202, ZNF276, ZNF319, ZNF329, ZNF385A, ZNF397, ZNF446, ZNF451, ZNF488, ZNF512B, ZNF609, ZNF618, ZNF70, ZNF703, ZNF740, ZNF787, ZNF8, ZNF862, ZSCAN22, ZSWIM4, ZYX

Column: 12864_2025_11656_MOESM1_ESM.xlsx-Additional_Table_3-Unnamed_1
Genes (74): A2M, ABCA10, ABCB4, ACOX2, AGMO, AHSG, ALB, ALDH1L1, ALDOB, AOC3, APOC2, APOM, ARL4D, ASPN, C1R, C1S, C2, C3, CAT, CCL16, CES2, CFB, CFI, CHRD, CP, CXCL3, DHRS4, DHRS7, DPP4, F10, F2, F5, FADS6, FAH, FGL1, GATM, GCGR, HGFAC, HP, HPN, HSD11B1, HSD17B11, IGFBP2, IGFBP4, IL1R1, ITIH4, KIF12, MAT1A, MST1, NOTUM, NUPR1, PAH, PAPSS2, PPP1R3B, PROC, PROZ, RBP4, RGN, SERPINA5, SERPINC1, SERPINF1, SHMT1, SLC27A2, SLC38A4, SLC39A14, SLC39A5, SLC67A1, STAP2, TAT, TF, TFR2, TM4SF4, TSKU, UROC1

Column: 12864_2025_11656_MOESM1_ESM.xlsx-Additional_Table_6-Unnamed_1
Genes (122): ABCB6, ABHD10, ADRM1, AIFM2, AIMP1, AMT, APBA2, APOH, AVEN, B4GALNT1, BCHE, BIRC6, BNIP1, BPGM, BROX, C3, CAPNS1, CCDC136, CD99L2, CDH18, CHN2, CHUK, CLNS1A, CMC1, CMYA5, CNR1, COQ10A, CRELD1, CYTH2, DDX24, DDX41, DHRS7B, EDF1, EEF2K, EFL1, EIF3K, ENAH, ENPP5, ETNPPL, FAM114A2, FCER1G, FKBP11, FRMD4A, GAA, GCLM, GJB6, GLMN, GUCY1A2, HARS2, HBS1L, HDLBP, HERC2, HOMER2, HP, HYOU1, IK, ITIH1, KCNK4, KLC1, KYAT3, LRPAP1, MAPK8IP1, ME2, MMAA, MOCS3, MRPS34, MTMR7, MYO1F, NACAD, NPL, NQO1, NTAQ1, OGFR, PADI2, PAK4, PDCL, PFDN5, PGGT1B, PIGK, PIK3CB, PPIH, PRKAR2A, PRRC2C, PSAP, PSMB5, PSMD10, PURA, RAB9B, RAP1A, RBM22, RCSD1, RIC8A, RMDN2, RPL35A, RPS15, RTF1, SCARF2, SDK2, SIN3B, SLC35B2, SNX6, STAMBPL1, STARD3NL, STK10, STMN2, SYNJ2BP, TF, TMEFF2, TMEM130, TRIP4, TRMT112, TSHR, TSPOAP1, TTR, UBE2G1, UBXN6, UCHL5, USE1, USP39, VPS37C, WDR6, XDH
